Paper: PMC8987085 (part 1 of 2)
Gene lists read by software from the paper's tables and supplementary files (Rummagene). Names were converted to human gene symbols, whatever the organism studied; row order is not kept.

Column: 41598_2022_9616_MOESM7_ESM.xlsx-mouse_cutoff_0_9-major_metric
Caption: metrics. For example we tested Spearman and Pearson correlations of gene expression (see Table **S7**)  Supplementary Information 7
Genes (19): CDH5, ADGRL4, ESAM, GPR4, ITGA1, CD93, FLT1, ROBO4, ADGRF5, TIE1, CLEC1A, CLEC14A, PECAM1, RAMP2, ENG, KDR, TEK, PTPRB, FLT4

Column: 41598_2022_9616_MOESM7_ESM.xlsx-mouse_cutoff_0_9-Unnamed_14; 41598_2022_9616_MOESM7_ESM.xlsx-mouse_cutoff_0_5-Unnamed_14; 41598_2022_9616_MOESM7_ESM.xlsx-human_cutoff_0_9-Unnamed_14; 41598_2022_9616_MOESM7_ESM.xlsx-human_cutoff_0_5-Unnamed_14
Caption: metrics. For example we tested Spearman and Pearson correlations of gene expression (see Table **S7**)  Supplementary Information 7
Genes (13): ENG, CDH5, TIE1, FLT1, RAMP2, KDR, PECAM1, TEK, PTPRB, ESAM, ADGRL4, CD93, ADGRF5

Column: 41598_2022_9616_MOESM7_ESM.xlsx-mouse_cutoff_0_5-major_metric
Caption: metrics. For example we tested Spearman and Pearson correlations of gene expression (see Table **S7**)  Supplementary Information 7
Genes (36): ADGRA2, PTPRB, THBD, BMPR2, OSMR, TIE1, NPR1, ESAM, ROBO4, GPR4, CD93, EPHB4, ENG, PEAR1, CDH5, ADGRF5, ADGRL4, ADGRE5, ACKR2, TEK, CALCRL, KDR, ACVRL1, CLEC1A, FLT4, ITGA1, CLEC14A, PTPRM, PECAM1, IGF1R, GPIHBP1, TGFBR2, SCARF1, PLXND1, RAMP2, FLT1

Column: 41598_2022_9616_MOESM7_ESM.xlsx-human_cutoff_0_9-major_metric
Caption: metrics. For example we tested Spearman and Pearson correlations of gene expression (see Table **S7**)  Supplementary Information 7
Genes (20): CLEC2B, TGFBR2, ENG, ADGRL4, FLT1, CDH5, ROBO4, RAMP2, THBD, PTPRB, LIFR, TIE1, CD59, CALCRL, ESAM, ADGRF5, PECAM1, CAV1, CLEC14A, CD93

Column: 41598_2022_9616_MOESM7_ESM.xlsx-human_cutoff_0_5-major_metric
Caption: metrics. For example we tested Spearman and Pearson correlations of gene expression (see Table **S7**)  Supplementary Information 7
Genes (48): RAMP3, FLT1, TIE1, CD63, NRP2, MCAM, LPAR6, S1PR1, RAMP2, PEAR1, ADGRF5, TGFBR2, ENG, CD74, PTPRB, ESAM, LAYN, TNFRSF10D, FCGRT, CD93, PECAM1, CLEC14A, FZD4, CD151, ADGRL4, TEK, PROCR, APLNR, GPR4, ACVRL1, BCAM, NRP1, CALCRL, KDR, CD59, ITGA5, CDH5, TNFRSF1A, CLEC2B, THBD, PTPRM, ROBO4, HLA-F, CAV1, SCARF1, CD81, NECTIN2, LIFR

Column: 41598_2022_9616_MOESM7_ESM.xlsx-frequencies-major_metric
Caption: metrics. For example we tested Spearman and Pearson correlations of gene expression (see Table **S7**)  Supplementary Information 7
Genes (975): ITGA9, PAQR7, ADGRB2, GALR1, ATP1A3, TNFRSF1A, PTGER2, THBD, FPR2, GRIA3, GRIN1, RARG, ESAM, NR5A1, CASR, KLRG1, LAMP2, SELP, IL17RD, GPR183, EPHA1, FGFRL1, GLP2R, KLRG2, CD180, CALCR, CLEC2D, FAS, PAQR9, GPR88, CHRNA5, GPR17, NRXN3, P2RY13, GPR146, NR0B2, NR1H2, CFHR1, EPHA4, ITGB3, S1PR5, GABRG2, GLRA3, P2RY2, PTK7, PLAUR, ADCY7, TRPV2, TFR2, PTPN12, PGBD1, DPP4, LRP11, IL10RA, SCARB2, ACVR1, PTGDR, BAMBI, CSF2RA, GRIN2D, GPIHBP1, GPR34, LTBR, PDGFRB, DCHS1, HTR2C, EPHA5, NCOR2, NR1D2, CD207, TNFRSF25, FPR1, IL20RA, CHRM1, IL6ST, REEP5, LPAR1, AQP1, GPBAR1, CHRNB1, CSF2RB, IFNGR1, LOXL4, COL13A1, GPR137, SSC4D, PTPRN2, AVPR2, CD101, F2RL3, IGF2R, GPR135, CD27, NECTIN2, KCNJ10, GPC1, NRCAM, CXCR4, TACR1, ROBO4, CXADR, CNTNAP1, GPR158, CDH10, PHEX, PTPN7, GABRB2, GPR22, ITGA7, IL4R, STRA6, S1PR4, ITGB6, CDH2, ITGAL, ADRB1, SLC45A3, GPR153, CFH, GPR6, IL11RA, CD14, BOC, OR6B2, EDA2R, CNR1, AVPR1A, GPR143, CD5, CYB5D2, LY75, IL17RB, PTPRS, GPR108, IGSF6, PLXNA3, ACKR2, OSMR, GABRD, TNFRSF21, TACR3, NECTIN1, CD59, ROBO3, CXCR6, LRP1B, NTRK3, CD74, TRPM2, CLU, CCR6, SCTR, BMPR2, CLEC2L, GRM1, PTPRE, CCRL2, CD163, CD40, ESRRB, F2RL1, UNC5B, GRID1, GABRA2, ADGRG7, TRPM3, SLC52A2, AGER, S1PR2, BMPR1B, NECTIN3, MEGF11, GPRC5B, HTR1B, NOTCH4, LRP12, TRAF4, DCBLD2, CCR2, PAQR3, IL36R, CSMD3, LRP8, CHRM2, RTN4RL1, IL33R, TNFRSF13C, LRP2, GABBR2, OLR1, STYK1, MRGPRF, PKD2L2, PTPRO, ITGA3, GPR83, ENG, TMPRSS4, IL1RAPL1, HRH3, PGAP6, AXL, SDC2, TLR4, GPR101, GJB2, ITPR2, IL2RG, SORT1, FCGR2C, MEGF10, LMTK1, ADGRG1, ADORA1, FGFR2, PPARD, CHRNA1, C5AR1, GRM7, VLDLR, CDON, GLRB, CDH6, ITGB7, LAMP3, IFNAR2, HTR2B, CELSR3, FFAR2, REEP3, ROR2, CSF1R, CSMD2, SORCS2, CNTN1, ITGB2, ADRA2B, TIE1, GPR87, OR2H1, CHRM3, KLB, PTPN14, RARB, TRPC4, CLEC4G, CCR5, PTGER4, GPR173, SLC40A1, AGR2, C4BPA, KCND1, RYR2, S1PR1, CCKAR, GRID2, IL1RN, ACVR2B, FGFR1, TRAF5, ITGA2, TNFRSF13B, BDKRB1, TRAF2, CORIN, CATSPER1, GABRB3, LPAR3, CLDN4, BUD31, GLRA1, CSF3R, AR, GPR107, NPY1R, MET, MUSK, TREM1, GRM4, IL27RA, SDC3, P2RX2, EPHA2, OPRM1, TREML4, GPR39, NR4A1, PLD2, ADORA2A, VIPR1, LRRC4C, OPN3, IGF1R, OGFR, ADRA1B, GPR85, REEP2, CD36, GPRC5A, HLA-F, CMKLR2, GPER1, IL1R1, GRIN2B, CD1D, ACKR4, CD200R1L, P2RX4, AGTR2, NR4A2, TNFRSF4, GRIK2, PTPN2, FCGR3A, SCARF1, FZD1, GABRR2, GRIA4, GABRB1, BDKRB2, SLC44A5, GPR160, PTPRC, SMO, EPHB6, IFNAR1, PROCR, OR2I1, NR3C1, HMMR, LMBR1L, PGRMC2, GIPR, MARCO, IL18RAP, OPRL1, VTCN1, NR2F6, ITGAX, LGR4, OR51E2, RYR3, IL15RA, ADGRD1, GPR4, PTPN4, CD93, TLR6, GPR149, IL2RB, ROBO1, MRGPRX3, TMPRSS6, NPR1, PTPN1, CD151, NTRK2, LILRB3, PTPN3, CR1, DDR2, CCR9, GPR68, RPSA, CLEC14A, RHO, KDELR2, CLEC7A, PTPRK, LOXL2, KIT, BEX3, GPR20, GRIN3B, CLEC4M, TNFRSF9, CACNA1C, RYR1, DERL2, RXRG, SCARA5, ITPR1, ART1, TNFRSF14, ITGAM, FCGRT, LMTK3, ESRRG, IGDCC3, SLC18A2, CXCR2, IL17RA, IL10RB, STAB1, ADRA1A, GPR141, KREMEN1, ROBO2, LRP5, ZNRF3, MCOLN1, CYSLTR1, CXCR3, LINGO1, F11R, SCARA3, ERBB2, FZD10, PRLR, NRP1, ADGRF4, GPR26, SERPING1, HRH1, CD82, CFTR, GPR82, NR1H4, PIGR, ITGA10, TNFRSF10D, TLR8, CNTNAP3, PTCH1, CD300LF, RXRA, APLNR, ERBB3, GRIK4, TRPM1, GPR27, LGR6, PPAN, CLEC6A, CHRNB2, GPR19, MCOLN3, RET, CRLF1, PTPN21, S1PR3, THRB, CD300A, PTCH2, CXCL16, TNFRSF19, DMBT1, TRPM6, IL17RE, SIRPA, NPR3, AMHR2, FLT3, LEPR, NR4A3, RHBDL2, PTPN11, CD109, PTGDR2, REEP4, ESR2, ADGRF1, CLDN2, DERL1, CD46, TRPV4, ADCY9, KLRB1, TNFRSF10B, GPR12, CD300E, PLXNA1, ADIPOR2, CD4, CLEC4C, TNFRSF8, MMD2, GRM8, ADGRA3, FZD7, LAYN, NR2F1, NCSTN, CLEC4A, FZD4, TYRO3, RELT, GPR18, OPN1SW, ADGRB3, PLXND1, PECAM1, P2RY6, GABRA3, KDR, ATRN, MCAM, VDR, PTPRZ1, GABRG3, IGSF1, CYSLTR2, ADGRE5, HCAR2, GPR35, OR5P2, RYK, NRP2, TPRA1, P2RY14, ADRA2A, NR2E3, LRP6, ITGA6, EDNRA, ADORA3, NR1I3, EPHB3, GPR37, CD300LB, PTGER3, CD44, PTPN23, NPR2, APCDD1, IL18R1, SUCNR1, TRPM4, PTPRJ, SORCS3, GABRE, HHIP, ASGR1, FZD9, STAB2, IFITM1, C5AR2, DDR1, MRC1, HTR1F, VIPR2, TUBB3, GABRG1, P2RY11, IGSF3, NT5E, FGFR4, F3, TRAF6, IL17RC, TRPC1, ADORA2B, ADGRG6, GPR157, GPR45, P2RY12, LRP10, RORC, AGTR1, TNFRSF11A, EPHA10, CD177, TBXA2R, ACKR5, ADCY1, ADGRE1, FCRL1, CCR1, CMKLR1, GABRQ, SSTR2, KCNJ4, EDNRB, JMJD6, TNFRSF1B, ITGB5, FAP, ROR1, LPAR6, NRXN2, CDH7, CHRNA7, PTAFR, RXFP1, NTRK1, OR7C1, ADGRF5, PPARA, TMEM67, PTPN22, P2RX3, PKD2, ACVR2A, NPTN, IL7R, UNC5A, LPAR2, P2RY10, RAMP3, GRIA2, GRIN3A, VSIG4, NEO1, HTR4, VANGL1, VN1R5, OPRK1, RAMP2, LRP1, ITPR3, TRAF1, CLEC1A, GABRA5, PTPN18, GFRA2, MSR1, NR5A2, SLC5A11, KDELR3, NOTCH2, PDGFRA, DRD2, ADCYAP1R1, GRM3, LDLR, CELSR1, GPR65, GLP1R, KCNA3, ADGRV1, PITPNM3, ABCA1, TRPM7, ERBB4, ITGAE, ADGRB1, GPR171, ITGB4, ADGRL2, PLGRKT, CHRNA4, TRPV1, CLEC1B, ASGR2, LRRC4, TLR2, COLEC12, SLC26A6, CALCRL, LYVE1, ESR1, CLEC9A, PRTG, MRGPRE, PPAN-P2RY11, PRSS12, CCR10, RTP4, TEK, HPN, INSR, ITGAD, ADRB3, MOG, IL13RA1, ACVR1B, PTPRG, CDH5, GPR63, LY96, GABBR1, FXYD6, PLXNB3, CD209, PTGIR, GUCY2D, CCR7, CCR3, FCGR2A, ACKR1, GALR2, PAQR4, P2RX5, LTB4R, HNF4A, MERTK, PROKR2, NR3C2, LRP4, PTPN6, PGR, EPHB2, F2RL2, NRSN1, SORL1, SCARB1, ESRRA, NOTCH1, SELE, GPR156, REEP6, SLC16A4, P2RY4, SDC1, SORCS1, EPHA7, CANX, CLEC4E, NRXN1, GPR62, OR2V1, OR51E1, FFAR1, CNR2, CRHR1, FZD5, CD47, ORAI2, CD300LG, GFRA3, GPR162, GABRA1, CD5L, CD48, REEP1, LAMP1, OR7D4, GPR37L1, PPARG, HFE, RTN4R, PTPRD, ADGRA1, PLXNB1, HTR2A, ADGRL4, NR2C1, GPR21, CSPG4, GABRA4, TRAF3, PAQR5, CD19, CD55, SCN5A, NR1I2, TNFRSF18, SCARF2, CD69, HCAR1, CAV1, DGCR2, IGSF11, TMEM222, TLR5, FLT4, CD28, COL17A1, PLXNB2, NENF, KLRK1, TLR1, CLEC5A, TRPA1, TWF2, CD3G, PLXNA2, NR2E1, CD247, MST1R, TNFRSF17, GUCY2F, CLEC12A, TRPC6, NR6A1, RAMP1, PTPRA, ITGB8, LSR, PEAR1, PTPN5, SLC16A2, TGFBR1, IL1R2, SSC5D, NR2F2, PTPN13, TRPC3, RXRB, DYSF, LGR5, KCNJ15, CLEC10A, PTPRB, PGRMC1, IL20RB, TLR3, OR5M3, GRIA1, PTPRN, TNFRSF12A, CD3D, MCHR1, GP9, MAGED1, NR2C2, KCND2, EPOR, DCC, INSRR, SELL, IGDCC4, GHR, RORA, PTPRR, GLRA2, ADGRL3, TMPRSS2, P2RY1, PLA2R1, CNTNAP4, ADRA2C, TYROBP, NOTCH3, ACKR3, CD79A, LIFR, CD248, ASIC3, LMTK2, CNTNAP3B, SSTR1, ITGA5, LPAR4, CD163L1, NR1H3, SLC37A1, PVR, CD63, TNFRSF11B, TGFBR2, IL3RA, FZD6, ERG28, FLT1, C3AR1, TLR7, CD81, IL6R, HTR1A, OCLN, AMFR, CD53, GPR161, IL2RA, EGF, GFRA1, GFRA4, KLRF1, GPR176, ADRB2, MRC2, ITGA4, RTP3, CX3CR1, F2R, CELSR2, BMPR1A, GRIK1, FGFR3, TRAF7, ITGA2B, CFI, TFRC, ITGA8, P2RX7, FCER2, PTPN9, IL31RA, APLP2, CD6, ADIPOR1, CD72, GPRC5C, EPHB4, ADGRL1, CLEC2B, SIRPB1, ITGAV, PTPRT, FCMR, ADGRA2, EGFR, FZD8, PLXNC1, SLC52A3, CACHD1, CNTFR, TGFBR3, CDH19, PTPRM, NTSR2, DRD4, ELANE, PTGFR, DERL3, ITGA1, ADGRG3, EPHB1, MAG, THRA, PTPRU, CSMD1, MCOLN2, RARA, P2RX1, NR1D1, ITGB1, PTPRF, OR6S1, EPHA6, CTLA4, GPC5, GRIN2C, CNTNAP2, RORB, MMD, ATP6AP2, LRP3, TNFRSF10A, GP1BB, IL13RA2, GRM5, TRPV6, FZD3, ST14, IL21R, GRIN2A, KLRD1, FZD2, OR5K1, KDELR1, PAQR8, CLEC4D, PLSCR4, CD9, LOXL3, ADGRG2, FCER1A, NGFR, PTH1R, SCN8A, SDC4, IGSF8, IL12RB1, TSPAN1, PLXNA4, IL1RAP, SIGIRR, GPC4, SLC17A7, GRIK5, ITGA11, TNFRSF10C, KIDINS220, QRFPR, IFNGR2, GCGR, PAQR6, TREM2, ACVRL1, BCAM, CHRNA3, EPHA3

Column: 41598_2022_9616_MOESM7_ESM.xlsx-Differential_expression_Choroid-Mann-Whitney_U_test
Caption: metrics. For example we tested Spearman and Pearson correlations of gene expression (see Table **S7**)  Supplementary Information 7
Genes (289): CACHD1, ADRB2, PLXNA2, LAYN, LRP5, ACVR1, NR1D1, CNTNAP3B, LPAR6, ROBO3, SELE, ITGA5, ACVR2A, BCAM, TNFRSF1A, THBD, IFNAR1, FZD1, TPRA1, PTPRB, TGFBR1, ADIPOR1, ITPR1, SSTR1, GPR107, REEP5, NOTCH1, CALCRL, CANX, TEK, SCARF1, LSR, QRFPR, LY75, SIRPA, PTPRC, FCGRT, RXFP1, PTPN18, OCLN, JMJD6, GPR4, NECTIN2, DDR2, ACKR3, AMFR, SCARA3, ADGRL4, LY6G6C, TGFBR2, RPSA, MAGED1, BEX3, PGRMC1, PTPN14, P2RY1, SDC3, FZD6, CD93, EPHA4, SDC4, KIDINS220, PTPRA, HLA-F, NCSTN, SLC52A2, TGFBR3, ITGA4, OSMR, CFH, GPR137, RARA, BMPR2, SLC40A1, ACVRL1, ITGB5, S1PR1, NENF, TRAF4, RORA, PKD2, FLT1, IGSF8, NR4A2, CFI, F2R, IL7R, BDKRB2, BOC, PLSCR4, CD47, IGF2R, RAMP2, PROCR, SORT1, TFRC, ACKR1, PVR, ITGA1, SDC2, SLC16A4, DERL1, F3, IFNGR2, GPR34, NRP1, ITGB4, KDELR1, NR2C1, IL3RA, DERL2, PTPRE, PECAM1, CLEC2B, CD55, NR3C2, IFNAR2, PTPN12, RARG, NR3C1, REEP3, AR, CSF2RB, FGFR1, PPARA, IL17RA, PEAR1, CD81, PLAUR, DCHS1, OGFR, ENG, NR2F2, IL6R, PRTG, LDLR, NR1H2, LMBR1L, ITGA3, TNFRSF10B, IL4R, LMTK1, APLP2, PTPN11, CMKLR1, CLU, IL10RB, LY96, CD53, CD68, CD63, FZD8, KDELR2, GPIHBP1, SCARB2, OR51E1, LEPR, CD46, ADGRF5, ADRA2B, SERPING1, KDR, IFITM1, UNC5B, PTPRK, LAMP1, LTB4R, TNFRSF10D, ESRRA, PTPRN2, LYVE1, IL15RA, ITPR2, SELP, GPRC5A, ADGRA2, TNFRSF14, ATRN, ADIPOR2, NR2F6, NECTIN3, TUBB3, CD74, TWF2, EDNRB, RELT, ATP6AP2, MCAM, PGRMC2, ICAM3, PLXNB2, GPR108, RXRA, FZD4, TNFRSF10A, CD9, FLT4, CDH5, ADORA2A, RARB, TLR4, PTPRG, CD151, CYB5D2, RYK, GPR146, IL18R1, THRA, NPY1R, FXYD6, NT5E, PTPN22, RAMP3, ITGA9, TNFRSF12A, BAMBI, TNFRSF1B, MERTK, ADGRL2, LIFR, PLXNC1, CD14, RXRB, NPR1, TRAF7, CAV1, CHRM3, NR1D2, CD59, STAB1, CD82, IL13RA1, DCBLD2, IL1R1, NRP2, ORAI2, ITGAV, ERG28, KDELR3, NPTN, GLRB, IL27RA, NOTCH4, HRH1, ADGRG6, IL33R, PTPN5, CCRL2, SIGIRR, EPHA2, TIE1, LRP10, INSR, MMD, ESAM, BUD31, ADGRG1, GPRC5B, NR4A3, CLEC1A, ITGB1, PTPN1, MET, LTBR, CLEC14A, IL10RA, DYSF, EPHB4, NR4A1, LAMP2, PLGRKT, ITGA6, CNTNAP3, CDH2, IL6ST, PTPRM, LRP6, PTPN2, F11R, ITGA10, IFNGR1, CD40, LRP11, ITGAE, IGF1R, ITGA2, ROBO4, PLXND1, NR2C2

Column: 41598_2022_9616_MOESM7_ESM.xlsx-Differential_expression_Choroid-t-test
Caption: metrics. For example we tested Spearman and Pearson correlations of gene expression (see Table **S7**)  Supplementary Information 7
Genes (277): EDNRB, PVR, AMFR, LRRC4C, SIGIRR, NR2F6, MERTK, THRB, TGFBR2, REEP5, INSR, NCSTN, DERL2, FLT4, DDR2, IFITM1, KDELR1, DYSF, IL6ST, PKD2, NR4A3, GPR4, NRP1, JMJD6, CLEC14A, ITGB1, RORA, S1PR1, F11R, GABBR2, CALCRL, ENG, LTBR, NR2F2, SORT1, PTPRJ, CD59, GPIHBP1, UNC5B, TNFRSF12A, LIFR, NECTIN2, SELE, CDH5, CFI, RAMP3, SLC16A4, CD226, ORAI2, PTPRE, CMKLR1, PLXND1, GPR107, ADGRA2, GABRE, MCAM, PECAM1, THRA, REEP3, PTPN18, PTPRG, CLEC2D, ITGA10, SDC3, IFNGR2, P2RY8, TWF2, THBD, CSF2RB, ESAM, PTPN5, IL10RB, PTGDR, NR1H2, CLEC2B, PTPN12, IL33R, ADGRG1, LMTK1, IL3RA, PPARD, NRP2, RPSA, CHRM3, RYK, VIPR1, SELP, BMPR2, ITGB4, ITPR1, NR4A2, CAV1, RARA, OSMR, NR3C1, BEX3, PPARG, TRAF7, GPR146, PTPN1, TNFRSF10D, TNFRSF14, ABCA1, PGRMC2, LEPR, ADGRG6, ITGAV, FGFR1, CFH, HRH1, IFNAR1, TGFBR3, ADORA2A, CD55, ITGA9, ROBO4, RARB, LMBR1L, LDLR, SCARB2, SCARA3, NR2C2, TNFRSF1B, EPHA2, ACVR1B, CACHD1, ACKR1, TFRC, CD14, IL18R1, ACKR3, ACVRL1, ITGAE, DERL1, NECTIN3, ITGB5, ITGA6, GLRB, ITGA1, IL17RA, TRAF6, BOC, BAMBI, GRM7, GABBR1, ADIPOR1, F3, COL13A1, TLR4, ITGA5, SCARF1, ERG28, TIE1, IFNAR2, NENF, FCGRT, IL1R1, PTPN14, LSR, FLT1, PTPRN2, TNFRSF1A, RXRA, CYB5D2, QRFPR, AR, CD81, IL13RA1, KIDINS220, TRPM7, HLA-F, CDH2, IFNGR1, TUBB3, F2R, TRAF4, ACVR1, PEAR1, GPRC5B, CNTNAP3B, LAMP1, PLAUR, CD151, PLSCR4, IL6R, FZD6, RELT, PLGRKT, NR4A1, TNFRSF10B, CFHR3, SLC52A2, KDELR2, SIRPA, FZD4, SLC40A1, PTPN2, PTPRK, SDC2, CD63, CCRL2, NOTCH4, SSTR1, EPHA4, NPR1, FXYD6, RAMP2, GPR63, NOTCH1, DCHS1, ADGRL2, CD47, DCBLD2, ADRB2, BCAM, ADGRL4, TNFRSF10A, IGF1R, LRP6, PTPRM, ATP6AP2, APLP2, CANX, LRP5, TRPM2, DPP4, LRP11, PTPN11, P2RY1, ADIPOR2, ADGRF5, OGFR, IL27RA, IGF2R, NR1D2, PTPN4, LAMP2, TEK, ITPR2, CD9, IL7R, CD46, GPR108, LOXL2, RXFP1, OCLN, PGRMC1, CLU, LPAR6, CLEC1A, IL4R, NR1D1, PTPRB, BUD31, ROBO1, SDC4, CD74, PTPRR, LRP10, LAYN, NR3C2, NR2F1, RARG, PLXNA2, IL15RA, KDR, PTPRA, PROCR, CD40, PRTG, APLNR, ITGA2, FZD8, NPTN, EPHB4, CD93, GPRC5A

Column: 41598_2022_9616_MOESM6_ESM.xlsx-Panglao_mouse-DECNEO_mouse
Caption: The details of the comparisons of DECNEO and WGCNA results are shown in Table **S6**  Supplementary Information 6
Genes (18): RAMP2, GPIHBP1, CALCRL, ADGRF5, TIE1, ROBO4, CDH5, ESAM, PECAM1, KDR, TEK, CLEC14A, ADGRL4, FLT1, CD93, PTPRB, FLT4, ENG

Column: 41598_2022_9616_MOESM6_ESM.xlsx-Panglao_mouse-WCGNA_mouse
Caption: The details of the comparisons of DECNEO and WGCNA results are shown in Table **S6**  Supplementary Information 6
Genes (79): CD36, TNFRSF1A, PECAM1, CD93, IL2RG, NPR1, CSF2RB, ADGRG6, IFNGR1, TGFBR3, ENG, CD9, CD55, CALCRL, ADGRG1, FCGR2C, PLXNC1, CD63, PPARG, APLP2, ITGB1, REEP3, TEK, BMPR2, CD300LG, TIE1, MERTK, FLT4, THBD, F11R, SELE, PEAR1, AQP1, GPIHBP1, CLEC4G, IL13RA2, ADGRL4, ITGA9, BAMBI, OSMR, STAB1, F2R, ADGRF5, FZD4, ITGA1, PLXND1, FCGRT, CLEC1B, ADGRG3, CLEC14A, LY96, ACKR5, ROBO4, CLEC1A, NOTCH1, CXCL16, ESAM, TGFBR2, PTPN18, NRP2, MRC1, SIRPB1, SELP, NR2F2, ACKR1, SCARF1, C5AR2, LRP5, GPR160, CLEC2D, KDR, IL6ST, CD47, CDH5, LPAR6, RAMP2, STAB2, PTPRB, EPHB4

Column: 41598_2022_9616_MOESM6_ESM.xlsx-Panglao_mouse-Overlap_DECNEO_WGCNA
Caption: The details of the comparisons of DECNEO and WGCNA results are shown in Table **S6**  Supplementary Information 6
Genes (17): ROBO4, ADGRL4, TEK, GPIHBP1, TIE1, CDH5, FLT4, ENG, CLEC14A, PTPRB, ESAM, KDR, CD93, CALCRL, RAMP2, ADGRF5, PECAM1

Column: 41598_2022_9616_MOESM6_ESM.xlsx-Panglao_human-DECNEO_human
Caption: The details of the comparisons of DECNEO and WGCNA results are shown in Table **S6**  Supplementary Information 6
Genes (19): CD59, ENG, CDH5, FLT1, THBD, TGFBR2, ADGRL4, ESAM, CALCRL, RAMP2, TIE1, ADGRF5, PTPRB, PECAM1, CD93, KDR, CAV1, CLEC14A, FCGRT

Column: 41598_2022_9616_MOESM6_ESM.xlsx-Panglao_human-WCGNA_human
Caption: The details of the comparisons of DECNEO and WGCNA results are shown in Table **S6**  Supplementary Information 6
Genes (45): ITGA1, FLT1, GPIHBP1, IFNGR1, ITGA9, RAMP3, AQP1, ACKR1, APLNR, PTPRG, NR3C1, INSR, CACHD1, HLA-F, TGFBR3, EDNRB, SERPING1, IL11RA, TNFRSF4, IL1R1, NR4A2, LSR, LEPR, ADGRF5, BCAM, AVPR2, IL27RA, RAMP2, PPARG, OSMR, SLC52A3, LAYN, CD81, CALCRL, KDR, LPAR6, SELE, FCGRT, CD74, THBD, CD300LG, NPR1, PTPRM, PTPRB, LIFR

Column: 41598_2022_9616_MOESM6_ESM.xlsx-Panglao_human-Overlap_DECNEO_WGCNA
Caption: The details of the comparisons of DECNEO and WGCNA results are shown in Table **S6**  Supplementary Information 6
Genes (8): FLT1, FCGRT, PTPRB, RAMP2, ADGRF5, KDR, THBD, CALCRL

Column: 41598_2022_9616_MOESM6_ESM.xlsx-Choroid_8_samples-DECNEO_choroid_8; 41598_2022_Article_9616.nxml--Receptors
Caption: The details of the comparisons of DECNEO and WGCNA results are shown in Table **S6**  Supplementary Information 6
Genes (25): TIE1, PTPRM, PTPRB, KDR, PECAM1, TGFBR2, S1PR1, ITGAV, CD46, TEK, PTPRG, LIFR, ITGA5, ADIPOR2, ROBO4, ENG, CFH, NOTCH1, NRP1, OSMR, IL6ST, IL4R, BMPR2, PLXND1, CDH5

Column: 41598_2022_9616_MOESM6_ESM.xlsx-Choroid_8_samples-WCGNA_choroid_8
Caption: The details of the comparisons of DECNEO and WGCNA results are shown in Table **S6**  Supplementary Information 6
Genes (63): PTPN11, TNFRSF1B, ITGB4, DDR2, ADGRF5, FZD6, PEAR1, IL15RA, ROBO4, TIE1, KDR, NOTCH4, LRP6, IL13RA1, PTPRB, BMPR2, RARB, ITGA5, CANX, CD46, PTPRM, PLSCR4, ACKR3, ADGRL4, FLT1, NOTCH1, NRP1, RYK, ADIPOR2, CD93, SCARB2, PTPRG, ITGB1, TEK, SORT1, IGF2R, CFH, ENG, SCARF1, PECAM1, LIFR, DYSF, KIDINS220, GPR4, CDH5, IL6ST, PLXND1, INSR, PTPN14, OCLN, S1PR1, F11R, ITGA1, ITGAV, FZD4, PTPRK, EDNRB, NR1D2, OSMR, PTPN12, TGFBR2, PLXNA2, APLP2

Column: 41598_2022_9616_MOESM6_ESM.xlsx-Choroid_8_samples-Overlap_DECNEO_WGCNA
Caption: The details of the comparisons of DECNEO and WGCNA results are shown in Table **S6**  Supplementary Information 6
Genes (24): PTPRB, PECAM1, TIE1, S1PR1, ITGAV, ADIPOR2, CFH, PTPRG, IL6ST, OSMR, PLXND1, TEK, NOTCH1, CDH5, ENG, KDR, TGFBR2, ITGA5, BMPR2, PTPRM, LIFR, CD46, NRP1, ROBO4

Column: 41598_2022_9616_MOESM6_ESM.xlsx-Choroid_22_samples-DECNEO_choroid_22
Caption: The details of the comparisons of DECNEO and WGCNA results are shown in Table **S6**  Supplementary Information 6
Genes (26): ITGA6, LIFR, PTPRB, DYSF, CD74, TIE1, FLT4, TEK, S1PR1, CALCRL, CDH5, TGFBR2, ROBO4, ENG, PTPRG, KDR, BMPR2, PLXND1, CD93, ACVRL1, NOTCH4, FZD4, IL6ST, NOTCH1, FLT1, NRP1

Column: 41598_2022_9616_MOESM6_ESM.xlsx-Choroid_22_samples-WCGNA_choroid_22
Caption: The details of the comparisons of DECNEO and WGCNA results are shown in Table **S6**  Supplementary Information 6
Genes (51): LIFR, PLSCR4, HLA-F, IFNGR1, ITGB4, CDH5, CD59, CANX, ENG, SCARF1, BCAM, ESAM, DYSF, RAMP3, CLEC14A, PTPRB, TGFBR2, BMPR2, IL13RA1, IL6ST, ITGB1, NOTCH1, ROBO4, TEK, SELP, EPHB4, NRP1, PTPRG, THBD, ITGA6, KDR, ITGA1, LRP11, NOTCH4, FLT1, TIE1, IL4R, S1PR1, ITGA5, FZD4, CD93, ADIPOR2, PTPRM, CALCRL, CD46, ACVRL1, PLXND1, CD74, SCARB2, LRP5, LPAR6

Column: 41598_2022_9616_MOESM6_ESM.xlsx-Choroid_22_samples-Overlap_DECNEO_WGCNA
Caption: The details of the comparisons of DECNEO and WGCNA results are shown in Table **S6**  Supplementary Information 6
Genes (25): IL6ST, FZD4, CDH5, CALCRL, CD93, FLT1, PLXND1, TIE1, ENG, DYSF, BMPR2, LIFR, NOTCH4, PTPRB, ACVRL1, S1PR1, TGFBR2, KDR, ROBO4, NRP1, CD74, PTPRG, NOTCH1, TEK, ITGA6

Column: 41598_2022_9616_MOESM5_ESM.xlsx-Bootstrap_Split_by_SRS-Unnamed_0
Caption: same number of samples. The results from the split datasets are shown in Table **S4**  Supplementary Information 5
Genes (601): FGFRL1, IL11RA, FGFR3, FZD3, PTH1R, LAYN, CLEC4C, PAQR4, OCLN, KDR, DRD2, CDH10, ADGRD1, P2RX1, CD48, NR1D2, CD9, ITGAL, KCNJ4, FAP, VIPR1, ITGAD, TNFRSF8, CLEC9A, GABRB2, ADGRG2, CR1, HTR2C, HFE, FGFR2, KDELR3, RTP4, OPRM1, CD207, KLRG2, ST14, GPR158, CANX, CLEC1B, SDC4, GPR35, HTR2B, FZD9, ADRB2, GPR171, OPRK1, SCARB1, HTR1B, APLP2, NRP1, F2RL2, IL13RA1, GPER1, MSR1, PTPRB, ERBB4, GPR157, SCARF1, IL10RB, GRIN3A, PKD2, KCND1, ROR2, CSF2RA, CCRL2, TRPM7, NRP2, VSIG4, GPC5, IL2RG, ATP6AP2, GABRA3, TYROBP, TYRO3, PTPN12, NPTN, STAB1, ITGA2B, PTPRM, GPR161, GPR21, NRCAM, ESAM, CD59, CLEC5A, CXCL16, RYR2, TLR2, GLRA3, OR51E1, BAMBI, NTRK1, NTSR2, TBXA2R, CSMD3, TRPM2, CD177, TRPV1, FZD5, IL36R, APLNR, SMO, GPR19, CDH19, SCTR, TGFBR3, ITGB1, AGR2, CLEC1A, GRIK1, DPP4, CLEC2L, PTPN11, SIGIRR, COLEC12, NR4A3, ACKR4, GPR20, BOC, IFNGR2, RELT, PLD2, ROR1, REEP4, IFNAR2, FZD8, RTN4R, CCR5, DDR2, GRID1, SCARA3, CD19, IL21R, RTP3, THRB, CLDN2, TRPC3, VLDLR, CLEC7A, TGFBR2, RORA, OR2H1, CD151, LRP4, ACKR2, ADGRA1, MST1R, TNFRSF10B, LPAR3, TNFRSF21, GPR62, PTPN6, PTPN9, PROKR2, PLA2R1, LMTK1, HCAR2, PVR, CLEC6A, LIFR, P2RY13, NR5A2, CCR7, PPARG, TRAF7, RARA, ITGB5, PROCR, TRPM3, IFITM1, EPHA2, LILRB3, CCR9, ADGRL2, ITGA9, TRPC4, PTPRN2, CALCRL, FCGR2C, ADGRF5, ROBO4, IL1RN, ITGA7, KREMEN1, FLT4, HRH1, SLC16A2, INSR, GRM8, SERPING1, TLR3, DDR1, GABRA1, ITGAM, IL7R, NR3C1, TLR8, DERL2, GABRA5, NECTIN1, NR2F2, GPR149, CAV1, IGSF6, BUD31, ITGA4, TIE1, DCHS1, LGR4, FZD10, OR5K1, NR6A1, ASIC3, GPR146, FPR2, PPAN-P2RY11, CD93, LYVE1, FZD4, TLR7, MMD2, CD40, CD200R1L, ADGRL4, LRP10, SDC1, MMD, PLGRKT, GPR65, PTPRJ, CSMD1, LAMP1, ESRRG, CD300LF, CELSR1, BMPR2, ADGRG3, CD81, ACKR1, ITGB2, GPR4, PLSCR4, CD72, EGF, P2RY14, ITPR1, STRA6, ITGA8, NPR3, ADORA1, CD101, ITGA6, IL31RA, COL13A1, CNTFR, GRIN2C, ITGB3, OR6S1, FZD1, ADGRA2, GABBR1, CD63, PECAM1, TUBB3, EPHA10, CD53, GPRC5C, IL27RA, FZD7, PPARA, SCARB2, RAMP1, FGFR1, TNFRSF12A, CD248, LRP6, OR51E2, ADRA2C, PLXNC1, NCSTN, ADORA3, GFRA3, PTPN23, OGFR, LY75, TRAF3, NPY1R, ATRN, PTAFR, CSF3R, PGR, SELE, DGCR2, GRM4, CYSLTR1, PAQR6, JMJD6, SCARF2, LY96, P2RY6, SSTR1, SCARA5, DERL1, TSPAN1, GPR88, CHRNB2, FLT1, ITGA3, IL6ST, GHR, CORIN, CLEC10A, NR4A2, AGER, GRIN2D, S1PR3, KCND2, LRP1, ACKR5, IGF2R, TRPM4, FCMR, GPRC5A, INSRR, CD55, CSPG4, LMBR1L, GABRE, BMPR1A, IGSF1, RARG, LPAR6, GLRA2, CD300LG, ITGA1, ASGR2, TNFRSF11A, ADIPOR1, TREM2, CACHD1, IGSF8, REEP5, MRC1, ADRA2A, THBD, CXCR2, ADCYAP1R1, GABRG2, NR2F1, IFNAR1, PTPRN, LRP12, TNFRSF11B, SLC45A3, FLT3, TNFRSF13B, F11R, BCAM, EGFR, ACKR3, ITGB4, LRP1B, NPR1, CSF1R, CD74, NT5E, FCGR3A, LOXL2, AGTR2, RXRG, ACVR1, GFRA2, PTGER3, IFNGR1, PLXND1, KDELR1, P2RX7, PTPN1, GABBR2, PEAR1, RAMP2, PTPN7, CD44, RYR3, GRIK4, GABRQ, PTPRE, ADGRG1, STAB2, GPR37L1, C5AR1, IL20RB, CHRM2, CXCR3, F2R, PTPN18, CLEC4D, FZD6, LPAR1, PHEX, IL17RE, PTCH1, GPR34, PDGFRB, GABRG3, GPR26, HTR1A, SORCS1, CD163, PTPN14, UNC5A, TRAF2, GPC4, ADORA2A, SELP, GRIN1, SCN5A, TRPC1, PLAUR, AXL, ZNRF3, EDA2R, GPR108, PTPN3, CDH7, TWF2, NPR2, AQP1, GPR135, SDC3, PTPRF, AVPR1A, CXCR4, IL13RA2, PTPRK, SDC2, SORCS2, CD36, CD14, PRTG, AMFR, PPARD, RAMP3, S1PR1, COL17A1, CNTNAP4, GPR160, ITPR3, EDNRB, P2RX3, REEP3, PTPRO, IL17RD, ADCY7, S1PR2, P2RX4, GABRD, CX3CR1, PTPRD, NGFR, LOXL3, AR, TFRC, OSMR, CMKLR1, OPN3, PTCH2, PGRMC2, EPHB4, FCGRT, NR1H3, IL1RAP, OLR1, SLC52A2, IL10RA, ITGA11, TNFRSF19, LRP8, CD109, SLC16A4, CD180, ITPR2, CNR2, SLC18A2, NOTCH3, GPR137, MEGF11, VANGL1, REEP6, TNFRSF1A, ADORA2B, GALR1, GPR68, LRP3, GABRG1, ADGRG6, LSR, IL1R2, NOTCH1, PAQR5, NR4A1, PAQR7, P2RY12, CFI, CD300LB, GRM7, LRP5, CCR1, ITGA5, NR2F6, IL6R, CD27, CDH2, CHRNB1, PTPRR, ITGAV, LAMP2, TRPC6, IGF1R, ADIPOR2, VDR, ADRA2B, CLU, MRGPRX3, LDLR, ACVRL1, SIRPB1, PDGFRA, SORCS3, PTGER4, CD79A, CSF2RB, CLEC14A, IL17RA, RYK, P2RX5, PRLR, TNFRSF17, GPC1, CRLF1, C5AR2, CD46, LPAR4, TRAF4, IL1RAPL1, RORB, GPR153, GPIHBP1, PTK7, TRAF5, FAS, CD47, GALR2, SLC40A1, FPR1, LGR5, PLXNA1, CLEC4E, TRPA1, NRXN3, CDH5, KDELR2, PTPRG, TRPV4, IL1R1, SELL, TEK, CLEC2D, PTGDR, ADGRE1, PTPRZ1, IL4R, CD247, TNFRSF1B, NOTCH2, PTPRC, CLEC4G, EPOR, ENG, GPR183, PTGIR, PLXNB1, MERTK, CD82, ABCA1, CSMD2, MRGPRF, C3AR1, ADGRE5, GRIA1, CLEC4M, LMTK2, IL15RA, DYSF, KIT, GRID2, PTGFR, ITGA10, EDNRA, PGRMC1, PTPRA
